Paper: PMC9314400 (part 17 of 19)
Source: Rummagene, which extracts columns of genes from supplementary tables. Genes are given as human symbols even where the study used another organism, and not in the table's order.

Column: 41467_2022_31950_MOESM12_ESM.xlsx-C1FB_DMED_DEGs-Unnamed_0
Caption: framework of fibroblast lineage, we first combined our CCFB with the fibroblast dataset from **9**  Supplementary Dataset 9
Genes (853): ABL1, ABLIM1, ACADVL, ACKR3, ACSL4, ACTA2, ACTB, ACTG1, ACTG2, ACTN1, ACTR3, ADAM17, ADAMTS1, ADGRA2, ADGRD1, ADH1B, ADM, AEBP1, AFF4, AHCYL1, AHNAK, AHNAK2, AKAP12, AKAP13, AKIRIN1, AKR1C2, ALDH1A1, AMD1, ANG, ANGPT1, ANGPT2, ANK2, ANKRD12, ANKRD28, ANKRD35, ANP32A, ANXA1, ANXA2, ANXA4, AOC3, APCDD1, APOD, AR, ARF4, ARF6, ARFGAP3, ARHGAP20, ARHGAP26, ARHGAP28, ARHGDIA, ARHGEF12, ARID5A, ARID5B, ARL2, ARL4D, ARL6IP5, ATF3, ATG14, ATP1A1, ATP1B3, ATP2A2, ATP5F1E, ATP5IF1, ATP5MC2, ATP5ME, ATP5MJ, ATP5MK, ATP6V0D1, AXL, B2M, B3GNT5, B4GALT1, B4GALT5, BACH1, BAG3, BARD1, BCAS2, BEND5, BGN, BHLHE41, BICC1, BIN1, BMAL1, BMP5, BOC, BRD4, BRI3, BTG2, BTG3, BTN3A2, BZW1, C11orf24, C11orf96, C1S, C1orf35, C3, CAB39L, CACYBP, CALM3, CALR, CALU, CAST, CAVIN3, CBX1, CCDC107, CCDC71L, CCDC8, CCDC80, CCDC85B, CCN1, CCN2, CCND1, CCND2, CCNG1, CCNH, CCNL1, CCT2, CD151, CD34, CD44, CD63, CD74, CD82, CDC42EP1, CDC5L, CDKN1A, CDKN1B, CDKN1C, CDV3, CEBPA, CEBPB, CEBPD, CELF2, CES1, CFD, CFH, CFL1, CFL2, CHCHD10, CHD1, CHD3, CHMP1B, CHRDL1, CHST7, CIDEC, CLCF1, CLIC1, CLIC4, CLIP1, CLK1, CLTB, CLU, CMBL, CMTM3, CNN1, CNN2, CNN3, CNTFR, COL14A1, COL18A1, COL1A1, COL1A2, COL3A1, COL4A1, COL4A2, COL6A3, COMMD6, COMP, COPZ2, COQ10B, CORO1C, COX7A1, COX7C, CPE, CREB5, CREBBP, CREM, CRIP2, CRISPLD2, CRLF1, CRTAP, CRYAB, CSKMT, CSNK1A1, CSRNP1, CSRP1, CTNNAL1, CTNNB1, CTSH, CXCL12, CXCL14, CXXC5, CYCS, CYSTM1, DBI, DCUN1D3, DDAH2, DDB2, DDIT4, DDX17, DDX21, DDX24, DDX3X, DDX3Y, DDX5, DEFB1, DEGS1, DES, DHCR7, DIO2, DKK3, DLC1, DLX5, DNAJA1, DNAJB9, DPH3, DUSP1, DUSP4, DUSP6, DUSP8, DYNLT1, DYNLT3, EBF1, ECRG4, EDNRA, EFHD2, EGR1, EGR2, EGR3, EIF1, EIF1AX, EIF4A1, EIF4G1, EIF4G2, EIF5, ELL2, ELOB, ELOVL5, EMD, EMP1, EMP3, EN1, ENPP1, EOGT, EP300, EPAS1, EPB41L4B, EPHX2, ERAP2, ERRFI1, ESYT2, ETF1, ETS2, EZR, F3, FAM110B, FAM133B, FAM13A, FAM20C, FAM217B, FAS, FAXDC2, FBLN2, FBXO17, FBXO2, FDX1, FERMT2, FEZ1, FGF10, FGF2, FGF7, FGL2, FHL1, FIBIN, FILIP1L, FKBP1A, FKBP2, FKBP9, FNDC3B, FNDC4, FOS, FOSB, FOSL1, FOSL2, FOXN3, FST, FSTL1, FSTL3, FTH1, FTL, FXYD5, G0S2, GABARAP, GABARAPL1, GADD45A, GADD45B, GALNT2, GATAD1, GBE1, GBP1, GCHFR, GEM, GFPT2, GHR, GLG1, GLIPR1, GLOD4, GNB2, GNG11, GNG5, GOLIM4, GPC1, GPC6, GPD1, GPNMB, GPRC5A, GPX3, GPX4, GTF2B, GYPC, H2AC20, H2AJ, H2AZ1, H4C3, HAS2, HAX1, HBA2, HBB, HES1, HES4, HEXIM1, HEY1, HIF1A, HIF3A, HIGD1A, HIPK3, HLA-A, HLA-C, HLA-DPA1, HLA-DRA, HLA-DRB1, HLA-DRB5, HMGA1, HMGB1, HNMT, HNRNPA0, HNRNPA2B1, HNRNPAB, HNRNPF, HNRNPH3, HNRNPU, HNRNPUL1, HOXA10, HOXA13, HOXD13, HP1BP3, HPSE2, HSD11B1, HSP90B1, HSPA8, HSPA9, HSPB8, HSPH1, HTRA1, ID1, ID2, ID4, IDH1, IER2, IER3, IER5L, IFI27L2, IFIT1, IFIT2, IFIT3, IGF1, IGFBP3, IGFBP4, IGFBP6, IGFBP7, IL11RA, IL13RA1, IL32, IL6ST, IMP3, INTS6, IQGAP1, IRF1, IRX3, ISG20, ISL1, ITGA5, ITGB1BP1, ITPRIPL2, JDP2, JMJD1C, JUN, JUNB, JUND, KANK2, KAZALD1, KCNK1, KCTD12, KHDRBS3, KIF5B, KITLG, KLF2, KLF4, KLF6, KLF9, KNOP1, LAMA2, LARP1, LDAF1, LDHA, LDLR, LEPR, LGALS3, LGMN, LIFR, LIMA1, LITAF, LMNA, LMO3, LMOD1, LNPK, LOXL1, LPAR1, LRP1, LRP6, LRRC17, LRRFIP1, LSM2, LTBP1, LTBP2, LUM, MAF, MAFB, MAFF, MAFG, MAML2, MAP1LC3A, MAP1LC3B, MAPK1IP1L, MAPKAPK2, MAPRE1, MARCKS, MARCKSL1, MAT2A, MCL1, MEDAG, METRNL, MFAP2, MGAT1, MGLL, MGST1, MIDN, MIF, MLF1, MMP14, MMP19, MMP2, MMP23B, MORF4L2, MRC2, MRGPRF, MRPL43, MRPL51, MSL1, MT1A, MT1M, MT1X, MT2A, MTRFR, MVP, MXRA5, MXRA7, MYADM, MYC, MYL12A, MYL6, MYL9, MYLK, MYOC, NAA38, NABP1, NAMPT, NAV1, NBL1, NCALD, NCOA7, NDUFA3, NDUFA6, NDUFB1, NDUFC1, NECTIN2, NEXN, NFATC1, NFATC2, NFE2L2, NFIB, NFIC, NFIL3, NFIX, NFKBIZ, NIBAN1, NNMT, NOVA1, NPC2, NPEPPS, NR1D1, NR2F2, NR3C1, NR4A1, NR4A2, NR4A3, NSA2, NSD3, NTN4, NTRK2, NUCB2, NUCKS1, NUMA1, NUPR1, OARD1, OAT, OLFML1, OLFML2B, OLFML3, ORMDL1, OSBPL1A, OSMR, OSR1, P4HA1, P4HA3, PABPC4, PALLD, PALMD, PBX1, PCBP2, PCDH7, PCDH9, PCOLCE, PCSK1, PDE4D, PDE4DIP, PDGFRA, PDGFRB, PDGFRL, PDIA4, PDK4, PDLIM2, PDLIM3, PDLIM4, PDLIM5, PDPN, PDS5B, PEBP1, PEMT, PENK, PER1, PER2, PFDN5, PFN1, PGF, PGM2L1, PHACTR4, PHC2, PHF20, PHF3, PHLDA1, PHLDA2, PHLDB2, PI16, PID1, PIK3R1, PIM1, PITPNC1, PKDCC, PKIG, PLA2G2A, PLAUR, PLEKHA4, PLEKHA5, PLEKHF1, PLEKHO1, PLK3, PLOD2, PLSCR4, PMP22, PNKD, PNPLA8, PNRC1, PNRC2, POGLUT3, POMP, PPDPF, PPDPFL, PPP1R10, PPP1R12B, PPP1R15A, PPP1R15B, PPP2CB, PPTC7, PRDX6, PRELID1, PRKAR1A, PRRX1, PRRX2, PRSS23, PRXL2C, PSMA2, PSMD6, PSMD7, PSMD8, PSME1, PTGDS, PTGS2, PTOV1, PTP4A1, PTPN13, PTPRF, PTPRS, PTX3, PXDC1, R3HDM2, RAB30, RAB32, RAN, RANBP2, RANBP3L, RAP1B, RARG, RARRES2, RASD1, RASL12, RBBP6, RBM39, RBM43, RBM8A, RBMS1, RCAN1, RCN3, REEP3, REEP5, RGCC, RGS3, RHEB, RHOB, RHOBTB3, RHOC, RHOQ, RNASE4, RND3, RNF213, RNF24, RNH1, ROMO1, RTN4, RXRA, S100A10, S100A11, S100A16, S100A4, S100B, S1PR3, SAMD4A, SARAF, SASH1, SAT1, SBDS, SDC4, SELENBP1, SELENOK, SELENOP, SELENOS, SEMA4A, SERINC3, SERPINE1, SERPINF1, SERPING1, SERTAD1, SESN3, SETBP1, SF3B2, SFPQ, SFRP1, SH3BP5, SH3KBP1, SIM1, SIRAL2, SIX1, SKIC3, SKIL, SLC16A7, SLC19A2, SLC2A3, SLC35E3, SLC38A2, SLC44A1, SLIT2, SLK, SMAD3, SMARCC2, SMIM3, SNRPB, SNRPD2, SNTB2, SNX3, SNX9, SOBP, SOCS1, SOCS3, SOD2, SOD3, SOX4, SPATA2L, SPHK1, SPOCK3, SPON2, SPRY1, SPSB1, SPTBN1, SPTSSA, SRD5A2, SRF, SRP14, SRSF10, SRSF3, SRSF5, SSBP3, SSPN, ST3GAL1, ST3GAL4, STAT3, STK17A, STRAP, STX12, SURF4, SVIL, SYF2, SYNCRIP, TAF10, TAGLN, TAGLN2, TBX3, TBX5, TCEAL1, TCEAL9, TCF4, TCF7L1, TCTN3, TES, TFDP2, TFPI, TGFBR1, TGFBR2, TGFBR3, TGM2, THBS1, THRA, THY1, TIMM10, TIMP1, TIMP3, TIPARP, TLE4, TLN1, TLNRD1, TMA7, TMBIM1, TMBIM4, TMC3, TMC5, TMED5, TMEM165, TMEM176A, TMEM176B, TMOD1, TMSB10, TMSB4X, TNFAIP2, TNFRSF12A, TNFRSF1A, TNFSF10, TNRC6B, TNRC6C, TOMM7, TOP1, TPM4, TRIB1, TRIM2, TRIM8, TRIOBP, TSC22D2, TSHZ2, TSKU, TSPO, TSPYL2, TTC3, TUBA1A, TUBA1C, TUBB, TUBB4B, TUBB6, TXNIP, TYMP, UAP1, UBA52, UBC, UBE2B, UBE2D3, UBE2S, UBXN4, UGDH, UPF3A, UQCRB, UQCRQ, USP11, USP8, UTRN, VAMP5, VAPA, VASN, VCL, VCP, VILL, VIM, VIT, VMP1, WBP4, WDR1, WEE1, WWTR1, XBP1, YBX3, YWHAH, ZBTB16, ZBTB21, ZBTB38, ZC2HC1A, ZC3H6, ZDHHC9, ZFHX3, ZFHX4, ZFP36, ZFP36L2, ZNF280D, ZNF331, ZNF503, ZNF593, ZNF703, ZYX

Column: 41467_2022_31950_MOESM12_ESM.xlsx-C2FB_non-DM_DEGs-Unnamed_0
Caption: framework of fibroblast lineage, we first combined our CCFB with the fibroblast dataset from **9**  Supplementary Dataset 9
Genes (565): ABLIM1, ACTA2, ACTB, ACTG1, ACTG2, ADAMTS1, ADAMTS4, ADGRL3, ADH1B, AEBP1, AHNAK, AHNAK2, AIF1L, AKAP9, AKIRIN1, AKR1C2, ANGPT2, ANGPTL1, ANGPTL4, ANK2, ANP32B, ANXA2, AOC3, APCDD1, APOC1, APOD, APOE, APOLD1, ARHGAP20, ARHGAP28, ARHGDIB, ARID5A, ARID5B, ARPC1B, ASPH, ATF3, ATP1A2, ATP2B1, ATP5F1E, AXL, B3GLCT, BAX, BAZ2B, BBLN, BBX, BCL6, BCLAF1, BEX4, BGN, BHLHE41, BLVRB, BMPER, BRI3, BST2, BTD, BTG1, BTG2, BTG3, C11orf96, C1QTNF1, C1QTNF7, CA3, CA4, CAB39L, CALD1, CAMK2N1, CAT, CAV2, CAVIN1, CAVIN2, CAVIN3, CCDC71L, CCDC80, CCDC85B, CCL2, CCL8, CCN1, CCN2, CCN5, CCND1, CCNG2, CD248, CD276, CD320, CD34, CD63, CD79B, CD81, CD9, CDA, CDC42EP4, CDKN1A, CEBPB, CEBPD, CERCAM, CES1, CFD, CFH, CFL2, CILP, CITED2, CKB, CLTA, CLU, CMKLR1, CNN1, COL14A1, COL15A1, COL18A1, COL1A1, COL1A2, COL3A1, COL4A2, COL4A5, COL6A3, COLEC12, COMP, COPRS, CPE, CRABP2, CREB5, CRELD1, CRIP2, CRISPLD2, CRLF1, CRYAB, CSRNP1, CSRP1, CSRP2, CSTB, CTHRC1, CTSK, CXCL14, CXXC5, CYCS, CYGB, CYP4B1, DCXR, DDB2, DDX17, DDX21, DDX24, DDX3X, DDX5, DEFB1, DENND2B, DHRS3, DLX5, DNAJA1, DNAJB4, DNM1, DPT, DST, DUSP1, DUSP8, DYNLL1, ECHDC2, EDIL3, EEA1, EEF1B2, EEF1D, EFEMP1, EGR1, EGR2, EGR3, EIF1B, EIF2AK2, ELL2, ELN, EMP1, EMP3, ENC1, ENDOG, ENO1, EPAS1, EPHA3, ERRFI1, EZR, F10, F2R, F8, FAM174C, FAP, FAS, FBLN1, FBLN2, FBLN5, FGF10, FGFR1, FHL1, FIBIN, FILIP1L, FKBP5, FOS, FOSB, FOSL2, FST, FXYD5, FXYD6, G0S2, GABARAPL1, GADD45A, GADD45B, GADD45G, GAS1, GAS6, GAS7, GATD3, GBP1, GBP2, GLIPR1, GLUL, GOLGA8A, GOLGB1, GPM6B, GPNMB, GPX1, GPX3, GPX4, GSTM3, GSTM5, GYPC, HAS2, HBA2, HBB, HCFC1R1, HES1, HEXIM1, HEY1, HIBADH, HLA-A, HLA-C, HNRNPA0, HOOK1, HSD11B1, HSPA1B, HSPB6, HSPG2, HTRA1, ID2, ID4, IER2, IER5L, IFI6, IFIT3, IFITM3, IGF1, IGFBP2, IGFBP5, IGFBP7, IGSF21, IL17RC, IL32, INAFM1, INTS6, IRF1, IRF2BP2, ITGA5, ITGB5, ITGBL1, JUNB, JUND, KANK2, KCNE4, KCTD12, KHDRBS3, KLF2, KLF4, KLF5, KLF9, LAMA2, LAMB2, LAYN, LDLR, LEPR, LGALS1, LGALS3, LGI4, LIFR, LMO2, LMOD1, LPAR1, LRP1, LRRC17, LRRC32, LRRN3, LTBP2, LTBP4, MAF, MAFF, MAGED2, MAP1A, MAP1LC3B, MAP9, MAPK10, MARCKSL1, MAT2A, MBNL1, MCL1, MDK, MEF2C, MEIS2, MEOX1, MFAP4, MFAP5, MGP, MIDEAS, MLF1, MME, MMP2, MRPS6, MT1A, MT1E, MT1M, MT1X, MT2A, MXRA5, MYADM, MYC, MYH11, MYL9, MYLK, MYO5B, MYOC, MZT2B, N4BP2L2, NACA, NAMPT, NAV3, NBN, NCOA7, NDRG2, NDUFS6, NEURL1B, NEXN, NFIL3, NFIX, NFKBIA, NFKBIZ, NFYB, NHERF2, NHSL2, NKTR, NLGN1, NME4, NOP53, NOVA1, NPC2, NPM1, NPNT, NR2F2, NR4A1, NTS, ODF2L, OLFML2A, OLFML2B, OSR1, PALLD, PARM1, PCDH18, PCDH9, PCOLCE2, PCSK1, PDGFRA, PDGFRB, PDK4, PDLIM3, PDLIM5, PDZRN4, PEMT, PER1, PERP, PFDN5, PGF, PGRMC1, PHGDH, PHLDA1, PHLDA3, PI15, PI16, PIM1, PKDCC, PLA2G2A, PLA2G5, PLEC, PLN, PLP2, PLPP3, PLSCR4, PLXDC2, PMEPA1, PNISR, PNRC1, PPDPF, PPL, PPM1L, PPP1CB, PPP1R12A, PPP1R12B, PPP1R14A, PPP1R15B, PRELP, PROCR, PRP4K, PRRX1, PRRX2, PRXL2A, PSAP, PTCHD1, PTEN, PTGDS, PTGER3, PTGS2, PTN, PTPRS, PXDC1, PYCARD, RACK1, RARRES1, RASD1, RBBP6, RBM3, RBMS3, RBPMS, RCAN2, RERGL, RGS5, RGS7BP, RHOB, RHOBTB3, RND3, ROBO3, RRAD, RTN4, S100A10, S100A11, S100A13, S100A4, S100A6, S1PR3, SARAF, SAT1, SAV1, SBDS, SCD5, SCG2, SCP2, SEC11A, SELENBP1, SELENOP, SEMA6A, SERPINE1, SERPINE2, SERPINF1, SERPING1, SERTAD1, SERTAD4, SESN1, SFRP1, SFRP2, SFRP4, SH3BGRL3, SHC2, SHOX2, SIRAL2, SIX1, SLC19A2, SLC22A3, SLC25A37, SLC38A2, SLC7A2, SLITRK4, SLMAP, SLPI, SMARCA1, SMIM3, SMOC1, SMTN, SNX9, SOCS3, SOD2, SOD3, SON, SORBS2, SORT1, SPARCL1, SPATS2L, SPON2, SPRY1, SPTBN1, SRSF7, SSR3, SULF1, SYNE1, SYNPO2, TAF1D, TFPI, TGFB1, THBS2, TIMP1, TIMP2, TIMP4, TIPARP, TLE4, TLE5, TMEM100, TMEM140, TMEM150A, TMEM176B, TMEM37, TMSB10, TMX4, TNFRSF12A, TNFSF10, TNXB, TOMM7, TOPORS, TPM1, TPM2, TPT1, TRIB1, TRIM47, TRIM9, TSC22D3, TSHZ2, TSPAN3, TSPAN4, TSPAN8, TSPO, TSPYL2, TUBA1A, TUBA1B, TWIST1, TXN, TXNDC16, TXNIP, TYMP, UAP1, UBA52, UBALD2, UBC, UBE2B, UBE2D3, UGCG, UQCRB, VAMP5, VCAN, VEGFB, VIT, VMP1, VWF, WEE1, YBX1, YPEL3, ZBED3, ZBTB16, ZFAND5, ZFP36, ZFP36L1, ZFP36L2, ZMAT3, ZNF503, ZNF704, ZRANB2, ZYX

Column: 41467_2022_31950_MOESM12_ESM.xlsx-C2FB_DMED_DEGs-Unnamed_0
Caption: framework of fibroblast lineage, we first combined our CCFB with the fibroblast dataset from **9**  Supplementary Dataset 9
Genes (760): ABCC9, ABI3BP, ACAP2, ACKR3, ACTA2, ACTB, ACTG1, ACTG2, ACTN1, ACTR1A, ADAMTS1, ADGRA2, ADGRD1, ADH1B, ADM, ADRM1, AEBP1, AGT, AHDC1, AHNAK, AK3, AKAP13, AKR1C2, ALDH1A1, ALDOA, ANGPTL1, ANGPTL4, ANKRD35, ANXA1, AP2B1, APOC1, APOD, AR, ARF1, ARHGAP18, ARHGAP20, ARHGDIA, ARHGDIB, ARID5A, ARID5B, ARL13B, ARL6IP5, ARLN, ARRDC3, ATF3, ATF7IP, ATP1A1, ATP1B3, ATP2A2, ATP2B1, ATP5F1B, ATP5F1E, ATP5ME, ATP6V0D1, AUP1, AXL, BAG2, BARD1, BCAS2, BCL6, BCL9L, BEX4, BGN, BHLHE41, BICC1, BIN1, BMAL1, BOC, BRD2, BRD4, BTG2, BTG3, BTN3A2, C11orf24, C11orf96, C1QTNF1, C1R, C1orf122, C3, CA3, CALD1, CANX, CAPN2, CAPS, CAST, CAV2, CAVIN2, CBLB, CBR1, CBX5, CCAR1, CCDC102B, CCDC107, CCDC71L, CCDC8, CCDC85B, CCL2, CCN1, CCN2, CCND1, CCNL1, CCT2, CCT6A, CD151, CD59, CDC37, CDC42EP1, CDC5L, CDKN1A, CDKN1C, CDKN2AIP, CEBPA, CEBPB, CEBPD, CEBPZ, CENPV, CEP126, CES1, CFH, CFL1, CFL2, CHD1, CHD3, CHMP1B, CHPF, CHPT1, CHRDL1, CITED4, CKB, CLK1, CLTB, CLU, CMBL, CMKLR1, CNN1, CNN2, CNN3, COL14A1, COL15A1, COL1A1, COL1A2, COL3A1, COL4A1, COL5A3, COL6A1, COL6A3, COMP, COMT, COX4I1, COX7A1, CRABP2, CREB5, CREM, CRIP2, CRISPLD2, CRYAB, CSGALNACT1, CSKMT, CSRNP1, CSRP1, CSRP2, CTHRC1, CTNNB1, CTSB, CTSH, CTSL, CXCL12, CXCL14, CYB5R3, CYBA, CYCS, CYP20A1, DACT1, DBI, DDB2, DDIT4, DDX17, DDX21, DDX3X, DDX5, DEFB1, DEGS1, DEPP1, DES, DHRS3, DIO2, DKK3, DLX5, DNAJA1, DNAJB4, DNAJB9, DPM3, DPT, DSTN, DUSP1, DUSP6, DUSP8, DUT, DYNC1H1, DYNC1I2, EBF1, ECM2, ECRG4, EDNRA, EFEMP1, EGR1, EGR2, EGR3, EIF1, EIF1B, EIF4A1, ELF2, ELL2, ELOC, ELOVL5, EMC3, EMC6, EMD, EMILIN1, EMP1, EN1, EPAS1, EPB41L2, EPHA3, EPHX1, EPS8, ERAP2, ERRFI1, ETF1, ETS2, ETV1, F10, F3, F8, FAM107A, FAM111A, FAM114A1, FAM13A, FAXDC2, FBLN1, FBLN2, FGF2, FGF7, FGL2, FHL1, FILIP1L, FKBP9, FLOT1, FMO2, FN1, FNDC4, FOS, FOSB, FOSL2, FOXN3, FOXP1, FRMD6, FST, FSTL1, FSTL3, FUNDC2, GABARAP, GABARAPL1, GADD45A, GADD45B, GAPDH, GAS7, GBP1, GBP2, GHITM, GHR, GLG1, GLIPR1, GLUL, GNG11, GOLIM4, GPATCH2, GPATCH4, GPNMB, GPRC5A, GPX3, GSN, GTF2A2, H2AZ1, H4C3, HBA2, HERC2, HES1, HES4, HEXIM1, HEY1, HIF3A, HIGD1A, HLA-A, HLA-B, HLA-C, HLA-DPB1, HLA-DRB1, HMCN2, HNMT, HNRNPA0, HNRNPA2B1, HNRNPAB, HNRNPDL, HOXA10, HOXA13, HP1BP3, HSD11B1, HSP90B1, HSPA8, HSPA9, HSPB2, HSPB8, ID2, ID3, ID4, IER2, IER3, IER5L, IFI27L2, IFITM1, IFITM2, IGF1, IGFBP2, IGFBP4, IGFBP7, IGSF21, IL11RA, IL32, ILK, IMP3, INTS6, IRF1, IRX3, ISG20, ISL1, ISLR, ITGA5, ITGA8, ITGB1, ITGB1BP1, ITGBL1, JAK1, JDP2, JUN, JUNB, JUND, KANK2, KAT6B, KCNAB1, KCTD12, KIDINS220, KIF5B, KITLG, KLF2, KLF6, KLF9, KNOP1, LAMA2, LAMA4, LARP1, LDHA, LEPR, LGMN, LHFPL6, LITAF, LMCD1, LMNA, LMO2, LMO3, LMOD1, LRP1, LRP6, LRRFIP1, LSP1, LTBP1, LTBP2, LUM, LY6E, M6PR, MAF, MAFB, MAFF, MAP1A, MAP1LC3A, MAP1LC3B, MAP4K4, MAPK1IP1L, MAPRE1, MARCKS, MARCKSL1, MARVELD1, MCL1, MEDAG, MEIS2, MEOX1, METRNL, MGAT1, MGP, MLF2, MMP14, MMP19, MMP2, MRC2, MRGPRF, MRPL51, MRPS6, MSL1, MSX1, MT1A, MT1M, MT1X, MT2A, MTCH1, MTUS1, MXRA5, MYADM, MYC, MYH10, MYH11, MYL12A, MYL6, MYL9, MYLK, MYOC, NAAA, NAMPT, NAPA, NAV1, NBL1, NCOA7, NDUFA3, NDUFB1, NDUFB8, NDUFS5, NECTIN2, NEGR1, NEXN, NFATC2, NFE2L1, NFIA, NFIB, NFIC, NFIL3, NFIX, NFKBIZ, NHSL2, NIBAN1, NID1, NME4, NNMT, NOTCH3, NOVA1, NPNT, NPRL3, NR1H2, NR2F2, NR3C1, NR4A1, NR4A2, NR4A3, NTN4, NTRK2, NUCKS1, NUDT16L1, NUMA1, NXN, OGN, OLFML1, OLFML2A, OSBPL1A, OSMR, OSR1, P4HA3, PABPC4, PALLD, PCDH10, PCDH17, PCDH9, PCOLCE, PCOLCE2, PCSK1, PDE4D, PDE4DIP, PDGFRA, PDGFRB, PDK4, PDLIM3, PDLIM4, PDLIM5, PDLIM7, PDPN, PDS5B, PEMT, PER1, PET100, PFN1, PGK1, PGM2L1, PGRMC1, PHC2, PHF14, PHF3, PHLDA1, PHLDA3, PHLDB2, PHPT1, PID1, PIK3R1, PIM1, PITPNC1, PLA2G2A, PLAC9, PLAU, PLEKHA5, PLEKHF1, PLEKHH3, PLEKHO1, PLK3, PLN, PLOD2, PLPP3, PLSCR4, PLXDC1, PLXDC2, PLXND1, PMP22, PNRC1, PNRC2, POLR1D, POLR1F, POMP, PPDPF, PPDPFL, PPP1R10, PPP1R12B, PPP1R15A, PPP1R15B, PPP1R1A, PPP2R1A, PRDX1, PRMT1, PROCR, PROS1, PRRC2B, PRRX1, PSMA2, PSMA5, PTGDS, PTHLH, PTMA, PTOV1, PTPN13, PTPRA, PXDC1, R3HDM2, RAMP1, RAN, RAP1B, RAP2B, RARG, RARRES1, RASD1, RBM39, RBM43, RBM8A, RBMS1, REEP5, REV3L, RFC1, RGCC, RGS10, RGS3, RGS5, RHEB, RHOB, RHOC, RHOQ, RNASE4, RND3, RNF213, RNF24, RNH1, ROMO1, RRAD, RTN4, S100A10, S100A11, S100A4, S1PR3, SAMD4A, SASH1, SAT1, SBDS, SDC2, SDC4, SELENOK, SELENOM, SELENOP, SERPINE1, SERPINF1, SERPING1, SERTAD1, SESN3, SETBP1, SFRP1, SFRP2, SFRP4, SGCA, SGCD, SH3BP5, SHISA5, SIRAL2, SIVA1, SIX1, SLC12A2, SLC16A7, SLC19A2, SLC25A5, SLC2A3, SLC38A1, SLC38A2, SLC39A14, SLC44A1, SLC5A3, SLIT2, SLIT3, SLMAP, SLPI, SMARCC2, SMIM12, SMIM3, SMOC1, SMTN, SNRPN, SNTB2, SOBP, SOCS3, SOD2, SOD3, SORBS1, SOX4, SP3, SPARCL1, SPART, SPATA6, SPHK1, SPPL2A, SPRY1, SPSB1, SPTBN1, SPTSSA, SRRM1, SRRM2, SRSF3, SSPN, SSR3, STAT3, STK38L, STOM, STX12, SVIL, SYNDIG1, SYNPO2, TAGLN, TAGLN2, TBX3, TCEAL1, TCEAL4, TCF4, TCF7L1, TFPI, TGM2, THBS1, THBS2, THRA, THY1, TIA1, TIMM10, TIMP1, TINAGL1, TIPARP, TLN1, TLN2, TMA7, TMBIM1, TMBIM4, TMEM100, TMEM150C, TMEM165, TMEM176A, TMEM176B, TMEM18, TMEM208, TMEM50B, TMOD1, TMOD2, TNFRSF12A, TNFRSF1A, TNFSF10, TNFSF13B, TNRC6B, TNRC6C, TNS2, TNXB, TPM1, TPM2, TPM4, TRAPPC2L, TRIB1, TSHZ2, TSKU, TSPO, TTC3, TUBB, TUBB4B, TUBB6, TXNIP, UACA, UAP1, UBC, UBE2B, UBE2D3, UBTF, UBXN7, UGCG, VAMP5, VASN, VCAN, VCL, VEGFA, VIM, VIT, VMP1, VSIG10, VSTM4, WASHC3, WBP4, WDR1, WEE1, WFDC2, XBP1, YBX3, ZBTB20, ZBTB38, ZC3H6, ZCCHC24, ZEB2, ZFAND5, ZFHX3, ZFHX4, ZFP36, ZFP36L1, ZFP36L2, ZMAT3, ZNF280D, ZNF503, ZNF703, ZNF704, ZYX

Column: 41467_2022_31950_MOESM12_ESM.xlsx-C3FB_non-DM_DEGs-Unnamed_0
Caption: framework of fibroblast lineage, we first combined our CCFB with the fibroblast dataset from **9**  Supplementary Dataset 9
Genes (517): ACKR3, ACTA2, ACTB, ADAMTS1, ADGRL3, ADH1B, ADM, AHNAK, AHNAK2, AIF1L, AKAP9, AKIRIN1, AKR1C2, ALDH1A3, AMD1, AMOTL2, ANGPTL1, ANP32B, APP, AQP1, ARGLU1, ARHGAP20, ARHGAP28, ARHGDIB, ARID5B, ARPC1B, ARRDC3, ASPH, ATF3, ATP2B1, ATP5F1E, ATP6V0D1, B3GLCT, BAG2, BASP1, BBLN, BBX, BCL6, BEX3, BEX4, BGN, BLVRB, BMP4, BMP5, BMPER, BRI3, BTG1, BTG2, BTG3, BZW1, C11orf96, C1QTNF7, CA3, CAB39L, CALD1, CARHSP1, CAT, CAVIN1, CAVIN2, CCDC71L, CCDC80, CCL2, CCN1, CCN2, CCN5, CCNG2, CD248, CD34, CD79B, CD81, CD9, CDKN1A, CEBPB, CEBPD, CES1, CFD, CFH, CHMP1B, CILP, CITED2, CITED4, CLEC11A, CLTA, CMKLR1, CMYA5, CNN1, COL14A1, COL15A1, COL18A1, COL1A1, COL3A1, COL4A2, COL4A5, COL6A3, COMP, COPRS, CPE, CPM, CREB5, CRELD1, CRIP1, CRIP2, CRISPLD2, CRLF1, CSRNP1, CSRP1, CSRP2, CSTB, CTHRC1, CTSH, CXCL12, CXCL14, CXXC5, CYCS, CYP1B1, DDIT3, DDX17, DDX21, DDX24, DDX3X, DDX3Y, DDX5, DEFB1, DLX5, DNAJA1, DNAJB1, DNAJB4, DPT, DST, DUSP1, DUSP8, DYNLL1, ECRG4, EDIL3, EEF1B2, EEF1D, EFEMP1, EGR1, EGR2, EIF5, ELL2, ELN, EMP2, EMP3, ENPP1, EPHX1, ERRFI1, EZR, F10, F2R, F3, FAM133B, FAM53C, FAS, FBLN1, FBLN2, FBLN5, FGF10, FGF7, FILIP1L, FKBP5, FMO2, FN1, FOS, FOSB, FOSL2, FST, FTH1, FTL, FXYD6, FZD7, GABARAPL1, GADD45A, GADD45B, GADD45G, GALNT15, GAS1, GAS7, GATD3, GBP1, GDF10, GHR, GLIPR1, GLT8D2, GLUL, GOLGA8A, GOLGA8B, GOLGB1, GPNMB, GPX1, GPX3, GPX4, GSTM3, GSTM5, H2AZ1, H3-3B, HAS2, HBA2, HBB, HCFC1R1, HES1, HEXIM1, HEY1, HLA-C, HMCN2, HNRNPA0, HNRNPA2B1, HOOK1, HS3ST1, HSD11B1, HSD17B4, HSPA1B, HSPB6, HSPG2, HTRA1, ID2, IER2, IER3, IER5, IER5L, IFI6, IGF1, IGF2, IGFBP2, IGFBP3, IGFBP5, IGFBP7, IGSF21, IL32, INTS6, IRF1, IRF2BP2, IRS2, ITGBL1, ITM2A, JDP2, JMJD1C, JUNB, JUND, KANK2, KCTD12, KLF10, KLF2, KLF4, KLF6, KLF9, LAMA2, LAMB1, LEPR, LGALS3, LGI4, LIFR, LMCD1, LMO2, LMOD1, LRP1, LRRC17, LRRN3, LTBP2, MAFF, MAGED2, MAP1A, MAP1LC3B, MAP9, MAPK10, MARCKSL1, MATN2, MCL1, MDK, MEIS2, MEOX1, MFAP5, MGLL, MGP, MIDEAS, MMP2, MRC2, MRPS6, MT1A, MT1E, MT1M, MT1X, MT2A, MXRA5, MYADM, MYC, MYH11, MYLK, MYOC, N4BP2L2, NACA, NAMPT, NAV3, NBL1, NBN, NCOA7, NEXN, NFIL3, NFIX, NFKBIA, NFKBIZ, NKTR, NOP53, NOVA1, NPC2, NPNT, NR2F2, NR4A1, NR4A2, NTM, NUDT4, OLFML2A, OLFML2B, OSR2, PALLD, PAM, PARM1, PARVB, PCOLCE2, PDCD4, PDK4, PDLIM2, PDLIM3, PDZRN4, PEMT, PER1, PER2, PERP, PFDN5, PGF, PGM2L1, PGRMC1, PHGDH, PHLDA1, PHLDA3, PI16, PIM1, PINK1, PKDCC, PLA2G2A, PLAGL1, PLEC, PLP2, PLPP3, PLSCR4, PLXDC1, PLXDC2, PNISR, PNRC1, PPDPF, PPL, PPM1L, PPP1CB, PPP1R12B, PPP1R15A, PPP1R15B, PRKAR1A, PRNP, PRRX1, PRRX2, PSAP, PTGDS, PTGER3, PTGES, PTGIR, PTGR1, PTGS2, PTMS, PTN, PTPRS, PXDC1, RAB13, RACK1, RANBP3L, RARRES1, RASD1, RBBP6, RBM3, RBM39, RBM8A, RERGL, RGCC, RGS2, RGS5, RHOB, RHOU, RND3, RTL8C, S100A10, S100A11, S100A13, S100A4, S100A6, SARAF, SASH1, SAT1, SAV1, SBDS, SCARA5, SEC11A, SELENBP1, SELENOP, SERPINE1, SERPINE2, SERPINF1, SERTAD1, SFPQ, SFRP2, SFRP4, SH3BGRL3, SH3KBP1, SHOX2, SIM1, SIRAL2, SIX1, SLC19A2, SLC38A2, SLC5A3, SLPI, SMARCA1, SMOC1, SNX9, SOCS3, SOD2, SOD3, SON, SORBS2, SPARCL1, SPATS2L, SPOCK3, SPRY1, SPTBN1, SRD5A2, SRPX, SSR3, STC1, STOM, STX12, SULF1, SYNE1, SYNPO2, SYT1, TAGLN, TCEAL1, TCEAL2, TCEAL7, TCEAL9, TFPI, TGM2, THBS1, THBS2, TIPARP, TLE4, TLE5, TMEM100, TMEM176A, TMEM176B, TMEM37, TMSB10, TMSB4X, TNFAIP6, TNFRSF12A, TNFSF10, TNXB, TOMM7, TOP1, TOPORS, TPD52L1, TPM2, TPM4, TPT1, TRA2B, TRIB1, TRIM47, TSC22D1, TSC22D2, TSC22D3, TSHZ2, TSKU, TSPAN3, TSPAN8, TSPO, TSPYL1, TSPYL2, TUBA1A, TUBB, TXN, TXNIP, TYMP, UAP1, UBA52, UBALD2, UBC, UBE2B, UBE2D3, UGCG, USP53, VAMP2, VAMP5, VCAM1, VCAN, VEGFB, VIM, VLDLR, VMP1, VPS13D, WEE1, XAF1, XBP1, YBX1, ZBED3, ZBTB16, ZCCHC24, ZFAND5, ZFP36, ZFP36L2, ZNF503

Column: 41467_2022_31950_MOESM12_ESM.xlsx-C3FB_DMED_DEGs-Unnamed_0
Caption: framework of fibroblast lineage, we first combined our CCFB with the fibroblast dataset from **9**  Supplementary Dataset 9
Genes (655): ABCA10, ABCC9, ABL1, ABL2, ABLIM1, ACKR3, ACTB, ACTG1, ADAMTS1, ADGRA2, ADGRD1, ADM, ADRM1, AEBP1, AHNAK, AHNAK2, AHR, AKAP13, AKR1C2, ALDH1A1, ALDH1A3, ALDOA, ANG, ANGPT1, ANK2, ANKRD35, ANKRD9, ANXA1, ANXA11, ANXA2, APOC1, APOD, APOE, AR, ARF1, ARF4, ARHGAP18, ARHGAP20, ARHGDIA, ARID5B, ARL4D, ARLN, ATF3, ATP1A1, ATP1B3, ATP5F1E, ATP5ME, ATP6V0B, AUP1, AXL, B2M, B4GALT1, BAG2, BCAS2, BCL6, BEX4, BGN, BHLHE41, BICC1, BIN1, BMAL1, BOC, BSG, BTG2, BTG3, BTN3A2, BZW1, C11orf24, C11orf96, C1QTNF7, C1S, C3, CAB39L, CAST, CAV1, CAVIN3, CBLB, CCDC107, CCDC71L, CCDC8, CCDC85B, CCN1, CCN2, CCN5, CCND1, CCND2, CCNH, CCNL1, CCT2, CD151, CD59, CD79B, CDC42EP1, CDC42EP2, CDC5L, CDKN1A, CDKN1C, CEBPA, CEBPB, CEBPD, CEBPG, CERS2, CES1, CFD, CHD1, CHD3, CHMP1B, CHRDL1, CIAO2B, CITED4, CLIC1, CLIP1, CLTB, CLU, CMBL, CMTM3, COL14A1, COL15A1, COL18A1, COL1A1, COL1A2, COL3A1, COL4A1, COL5A3, COL6A1, COL6A3, COMMD6, COMP, COQ10B, COX7A1, COX7C, CREB5, CREBRF, CREBZF, CREM, CRIP2, CRISPLD2, CRLF1, CRYAB, CSRNP1, CST3, CTHRC1, CTNNB1, CTSD, CTSH, CTSK, CXCL12, CXCL14, CYCS, CYP4B1, CYTL1, DBN1, DDAH2, DDB2, DDX17, DDX21, DDX24, DDX3X, DDX3Y, DDX5, DEFB1, DEGS1, DES, DHCR7, DHRS3, DIO2, DKK3, DLX5, DNAJA1, DPH3, DPT, DSEL, DUSP1, DUSP6, DUSP8, DYNLT1, EBF1, EFEMP1, EGR1, EGR2, EIF1, EIF4A1, EIF5, ELL2, ELOB, ELP5, EMC6, EMD, EMP1, EMP3, EN1, EPHX1, ERAP2, ERRFI1, ETF1, ETS2, EZR, F3, FAM13C, FAM217B, FAXDC2, FBLN1, FGF10, FGF2, FGF7, FGL2, FHL1, FHL2, FILIP1L, FKBP9, FMO2, FNDC4, FOS, FOSB, FOSL2, FOXP1, FRMD6, FST, FSTL3, FUS, FXYD1, FXYD5, G0S2, GABARAP, GABARAPL1, GBP1, GBP4, GFPT2, GHR, GLG1, GLIPR1, GLRX, GNB2, GOLGA4, GOLIM4, GPRC5A, GPX3, GRINA, GSPT1, GSTO1, GYPC, H2AC20, H2AZ1, H3-3B, H4C3, HAS2, HES1, HES4, HEXIM1, HEY1, HIGD1A, HLA-A, HLA-C, HLA-DPA1, HNMT, HNRNPA0, HNRNPF, HOXA10, HOXA13, HP1BP3, HPSE2, HSD11B1, HSP90B1, HSPA8, HSPB2, HSPB8, HSPH1, HTRA3, ID1, ID2, ID3, IER2, IER3, IER5L, IFI27L2, IFIT3, IFITM1, IGF1, IGFBP2, IGFBP3, IGFBP4, IGFBP6, IL11RA, IL32, INHBA, INTS6, IRF1, IRX3, ISG20, ISL1, ISLR, ITGA5, ITGB1, ITGB1BP1, ITGBL1, JAK1, JDP2, JUNB, JUND, KANK1, KANK2, KCNE4, KCTD12, KIF5B, KITLG, KLF2, KLF4, KLF6, KLF9, KNOP1, LAMA4, LARP6, LDHA, LEPR, LGALS3, LGMN, LHFPL6, LIMA1, LITAF, LMCD1, LMNA, LMO3, LNPK, LOXL1, LPP, LRP1, LRP6, LRRFIP1, LTBP1, LUM, MAF, MAFB, MAFF, MAP4K4, MAPK1IP1L, MARCKS, MARCKSL1, MAT2A, MCL1, MEDAG, METRNL, MFAP5, MFGE8, MGAT1, MID1IP1, MIDN, MLLT11, MMP23B, MMP3, MORF4L2, MRC2, MRPL51, MRPS6, MSI2, MT-ATP6, MT-CO1, MT-CO2, MT-CO3, MT-CYB, MT-ND1, MT-ND2, MT-ND3, MT-ND4, MT-ND4L, MT-ND5, MT1A, MT1E, MT1X, MT2A, MTUS1, MXRA5, MYADM, MYC, MYCBP2, MYH10, MYL12A, MYLIP, MYOC, NAAA, NAMPT, NAPA, NAV1, NBL1, NCOA7, NDUFA3, NDUFB1, NECTIN2, NFIB, NFIL3, NFIX, NFKBIZ, NIBAN1, NNMT, NOTCH3, NOVA1, NR1D2, NR1H2, NR2F2, NR3C1, NR4A1, NR4A2, NR4A3, NRBF2, NRP1, NTN4, NTRK2, NUDT3, OAT, OGN, OLFML1, OLFML2A, ORMDL1, OSBPL1A, OSR1, P4HA3, PABPC4, PBX1, PCBP2, PCDH18, PCOLCE, PCOLCE2, PDE4DIP, PDE5A, PDGFRA, PDGFRB, PDK4, PDLIM2, PDLIM3, PDLIM4, PDPN, PDZRN4, PEF1, PEMT, PENK, PER1, PER2, PER3, PFDN2, PFN1, PGF, PGM2L1, PHC2, PHF20, PHLDA1, PHLDA2, PHLDA3, PHLDB1, PHPT1, PID1, PIK3R1, PIM1, PITPNC1, PLA2G2A, PLAU, PLAUR, PLEKHA5, PLEKHA6, PLEKHF1, PLEKHO1, PLK3, PLOD2, PLSCR4, PMEPA1, PMP22, PNPLA8, PNRC2, POLR2J3, PPDPF, PPM1N, PPP1R15A, PPP1R15B, PRDX1, PRELP, PROS1, PRRX1, PRSS23, PSMA2, PSMD7, PSMD8, PTGDS, PTGR1, PTN, PTOV1, PTP4A1, PTP4A2, PTPN13, PXDC1, PYCARD, RAB31, RAB32, RAB5IF, RAMP2, RAN, RARRES2, RASD1, RBBP6, RBM39, RBM43, RBM8A, RBMS1, REEP5, RGCC, RGS2, RGS3, RHEB, RHOB, RHOQ, RNASE4, RND3, RNF213, RNH1, ROMO1, RTL8C, RTN4, RUNX1T1, S100A10, S100A11, S100A16, S100A4, SAMD4A, SASH1, SAT1, SBDS, SELENBP1, SELENOK, SELENOS, SERPINE1, SERPINF1, SERTAD1, SESN3, SFPQ, SFRP1, SFRP2, SFRP4, SIRAL2, SIX1, SKIL, SLC19A2, SLC2A3, SLC38A2, SLC3A2, SLC44A1, SLC5A3, SLIT2, SMARCC2, SMIM3, SNTB2, SOBP, SOCS3, SOD2, SOD3, SOX4, SPHK1, SPOCK1, SPOCK3, SPON2, SPRY1, SPRY2, SPSB1, SPTBN1, SPTSSA, SRP14, SRSF10, SRSF3, SRSF5, SSPN, ST3GAL4, STAT3, STK24, STX12, SVEP1, SVIL, TAGLN, TAGLN2, TBL1XR1, TBX3, TC2N, TCEAL9, TCF4, TCF7L1, TFPI, TGM2, THBS1, THBS2, THRA, THY1, TIMM10, TIMP1, TIMP3, TIPARP, TLN1, TLNRD1, TMBIM1, TMBIM4, TMED5, TMEM100, TMEM119, TMEM176A, TNFAIP6, TNFRSF12A, TNFRSF19, TNFRSF1A, TNFSF10, TNFSF13B, TNRC6B, TOMM7, TOP1, TPST1, TRIB1, TSC22D2, TSC22D3, TSHZ2, TSKU, TSPAN4, TSPO, TSPYL2, TTC3, TUBA1A, TUBA1C, TUBB, TUBB4B, TUBB6, TXNIP, UAP1, UBA52, UBC, UBE2B, UBE2D3, UBE2S, UQCRB, VAMP5, VASN, VCP, VIM, VMP1, WBP4, WEE1, XBP1, XRCC6, YBX3, ZBTB21, ZBTB38, ZC3H12A, ZC3H6, ZDHHC9, ZEB2, ZFHX4, ZFP36, ZFP36L2, ZNF280D, ZNF331, ZNF503, ZNF703, ZNF704, ZYX
